Paper: PMC10036333
Gene lists read by software from the paper's tables and supplementary files (Rummagene). Names were converted to human gene symbols, whatever the organism studied; row order is not kept.

Column: 41467_2023_37123_MOESM4_ESM.xlsx-Supp_Fig_32-Marker; 41467_2023_37123_MOESM4_ESM.xlsx-Supp_Fig_39-Supp_Fig_39a; 41467_2023_37123_MOESM4_ESM.xlsx-Supp_Fig_40-Supp_Fig_40a; 41467_2023_37123_MOESM4_ESM.xlsx-Supp_Fig_41-Supp_Fig_41a; 41467_2023_37123_MOESM4_ESM.xlsx-Supp_Fig_42-Supp_Fig_42a; and 1 more
Genes (8): CD14, GYPA, MPO, CD38, CD4, SIGLEC1, FUT4, TFRC
